Paper: PMC7071646
Source: Rummagene, which extracts columns of genes from supplementary tables. Genes are given as human symbols even where the study used another organism, and not in the table's order.

Column: 12890_2020_Article_1103.nxml--Protein_pg_mL; 12890_2020_Article_1103.nxml--Protein
Caption: The median (Q1, Q**3**)  Association between MMPs/TIMPs and clinical measures of IPF severityEstimated effect (β)aMMP1MMP2MMP3MMP7MMP8MMP9MMP12MMP13TIMP1TIMP2TIMP4
Genes (11): MMP1, MMP12, MMP13, MMP2, MMP3, MMP7, MMP8, MMP9, TIMP1, TIMP2, TIMP4
